Paper: PMC5773658 (part 3 of 3)
Gene lists read by software from the paper's tables and supplementary files (Rummagene). Names were converted to human gene symbols, whatever the organism studied; row order is not kept.

Column: 401_2017_1783_MOESM10_ESM.xlsx-Table_S5-Online_Resource_10_Components_of_the_tumorigenic_stem_signature_of_glioblastoma_cells
Caption: Supplementary material 10 (XLSX 9 kb)
Genes (28): APC, BRD1, CCND2, ETV1, FABP7, FZD3, GPM6A, HEPN1, IDH1, ITGB8, KDM4A, LRP4, NFIA, NFIB, NLGN1, NLGN3, OLIG2, POU3F2, PTN, PTPRZ1, RFX4, SALL2, SOX2, SOX4, SOX9, TCF12, ZIM2, ZNF419

Column: 401_2017_1783_MOESM10_ESM.xlsx-Table_S5-Unnamed_1
Caption: Supplementary material 10 (XLSX 9 kb)
Genes (25): APC, BRD1, CCND2, ETV1, FABP7, FZD3, GPM6A, HEPN1, IDH1, ITGB8, KDM4A, LRP4, NFIA, NFIB, NLGN1, NLGN3, POU3F2, PTN, PTPRZ1, RFX4, SOX4, SOX9, TCF12, ZIM2, ZNF419

Column: 401_2017_1783_MOESM10_ESM.xlsx-Table_S5-Unnamed_2
Caption: Supplementary material 10 (XLSX 9 kb)
Genes (27): APC, BRD1, CCND2, ETV1, FABP7, FZD3, GPM6A, HEPN1, IDH1, ITGB8, KDM4A, LRP4, NFIA, NFIB, NLGN1, NLGN3, OLIG2, POU3F2, PTN, PTPRZ1, RFX4, SALL2, SOX4, SOX9, TCF12, ZIM2, ZNF419
